Paper: PMC6098420
Gene lists read by software from the paper's tables and supplementary files (Rummagene). Names were converted to human gene symbols, whatever the organism studied; row order is not kept.

Column: ott-11-4869.nxml--Protein_short_name
Caption: prion disease, regulation of actin cytoskeleton, ATP synthesis, pyruvate metabolism, and MAPK signaling pathway (**Table 3**)  KEGG pathway analysis of 19 in-common proteins shared by both A549 and SPC-A1 cellsHSPA5ACTN4, MSNATP5BDLATHSPA5, HSPA9B
Genes (19): ACTN4, ATP1A2, ATP5F1B, COLGALT1, DDX3X, DLAT, DSC1, DSP, EEF2, GANAB, HSP90B1, HSPA5, HSPA9, LMNA, MSN, PABPC1, PDIA4, PLOD3, XRCC6
